Paper: PMC12332006 (part 2 of 2)
Source: Rummagene, which extracts columns of genes from supplementary tables. Genes are given as human symbols even where the study used another organism, and not in the table's order.

Column: 44319_2025_511_MOESM3_ESM.xlsx-IRFinder-GeneID
Genes (1996): AAAS, AACS, AARS2, AASDHPPT, ABCA5, ABCB10, ABCC1, ABCC3, ABCC5, ABCD3, ABHD16A, ABHD18, ABHD3, ABLIM3, ABRAXAS2, ACACA, ACACB, ACAD10, ACAD8, ACADS, ACBD3, ACER3, ACLY, ACOX3, ACP2, ACSL3, ACSM3, ACTR10, ACTR3, ACVR2B, ACYP2, ADAM17, ADAM19, ADAM8, ADAM9, ADAMTS10, ADAMTS12, ADAMTS13, ADAMTS15, ADAR, ADCY3, ADGRG6, ADPRS, ADSS1, AFAP1, AFDN, AGK, AGL, AGMO, AGPS, AHCTF1, AHCYL2, AIRIM, AK1, AK4, AK5, AK7, AKAP1, AKAP13, AKR1C8, AKT3, AKTIP, ALCAM, ALDH18A1, ALDH1A1, ALDH3A1, ALDH5A1, ALG12, ALG3, ALG8, ALG9, ALS2, AMDHD2, AMFR, ANAPC1, ANAPC2, ANAPC5, ANKRD13B, ANKRD13C, ANKRD17, ANKRD28, ANKRD36, ANKRD52, ANO6, ANTXR1, ANXA1, ANXA13, ANXA6, ANXA7, ANXA9, AP1G1, AP1G2, AP1M1, AP2A2, AP3B1, AP4B1, AP4E1, AP4S1, APAF1, APBB1IP, APEH, APLP2, APMAP, APOOL, APPBP2, AQR, ARAP1, AREL1, ARFGAP1, ARFGEF1, ARFGEF2, ARFGEF3, ARHGAP18, ARHGAP44, ARHGAP5, ARHGEF12, ARHGEF18, ARHGEF26, ARHGEF28, ARID4B, ARL6IP4, ARL6IP6, ARMC8, ARMC9, ARMH3, ARNT2, ARPC1A, ARPC1B, ARSB, ARSG, ASAH1, ASAP3, ASCC3, ASIC2, ASIC3, ASNSD1, ASPH, ATAD1, ATAD2, ATG16L1, ATG3, ATG4B, ATIC, ATL3, ATOSB, ATP11C, ATP13A3, ATP1A1, ATP2A2, ATP2B1, ATP2C1, ATP5MC3, ATP6V0A2, ATP6V1A, ATP7B, ATP8B1, ATR, ATRN, ATXN10, AUTS2, AVEN, AVL9, AXIN2, AXL, AZIN2, B3GLCT, B4GALNT4, B4GALT2, B4GALT6, BAAT, BABAM2, BAG3, BAIAP2, BANK1, BAX, BAZ1A, BAZ2B, BBS2, BCL2L2-PABPN1, BCO1, BCR, BHLHE40, BICC1, BIN3, BIRC6, BLMH, BLTP1, BLTP2, BLTP3A, BMP2K, BOD1L1, BORA, BPNT2, BPTF, BRAF, BRCC3, BRD2, BRF1, BRIP1, BRMS1L, BRWD1, BRWD3, BTAF1, BTBD1, BTBD8, BTN3A1, BUB1B, C17orf75, C1orf198, C2CD2, C2CD5, C3, C5, C5orf34, C8orf76, CA12, CABIN1, CACHD1, CACNA1D, CACNA2D1, CACNB3, CACUL1, CAD, CALD1, CAMK1, CAMK2D, CAMKK2, CAMSAP2, CAND1, CAPN15, CAPRIN2, CAPS2, CAPZA2, CARMIL1, CARNMT1, CBL, CBLB, CC2D1A, CCDC112, CCDC134, CCDC146, CCDC28A, CCDC34, CCDC43, CCDC61, CCDC91, CCDC93, CCNB1, CCNC, CCND3, CCNK, CCNL1, CCNL2, CCNT1, CCNT2, CCT3, CCT4, CCT7, CD109, CD276, CD2AP, CD302, CD320, CD44, CD46, CDC14A, CDC16, CDC23, CDC25A, CDC27, CDC40, CDC42BPA, CDC45, CDC50A, CDC6, CDC73, CDH1, CDH17, CDH24, CDH6, CDIN1, CDK12, CDK16, CDK5RAP2, CDK8, CDKL3, CDKL5, CEACAM5, CEMIP2, CENPE, CENPF, CENPK, CENPT, CEP128, CEP135, CEP152, CEP164, CEP170B, CEP290, CEP44, CEP57L1, CEP95, CERS6, CFAP206, CFAP46, CFAP54, CGRRF1, CHCHD3, CHD1, CHD1L, CHD3, CHD4, CHD6, CHD7, CHDH, CHERP, CHKB, CHM, CHORDC1, CIP2A, CIZ1, CKAP5, CLCN7, CLIP4, CLK4, CLN3, CLNS1A, CLOCK, CLPTM1L, CLSPN, CLTC, CLYBL, CMC2, CMIP, CMTR1, CNEP1R1, CNKSR2, CNOT1, CNOT10, CNOT3, CNTN1, COA3, COG5, COL12A1, COL13A1, COL16A1, COL4A1, COL4A2, COL4A3, COL4A4, COL4A5, COL4A6, COL5A1, COL5A2, COL6A2, COL7A1, COP1, COPS3, COPS8, COQ6, COQ7, COQ8B, CORO1B, CPD, CPNE2, CPNE3, CPNE8, CPPED1, CPSF2, CPSF4, CPT1B, CRACD, CRACR2A, CRAMP1, CREBBP, CREM, CRIM1, CRNKL1, CROCC, CRTC1, CRTC3, CRYZL1, CSPP1, CTIF, CTNNA1, CTNNAL1, CTNNBL1, CUEDC1, CUL1, CUL4A, CUL7, CUTA, CYBA, CYBRD1, CYFIP1, CYFIP2, CYP4F11, CYP4F3, CYP51A1, DAAM1, DAD1, DAP3, DAPK1, DAXX, DCAF1, DCAF6, DCAF7, DCAF8, DCBLD2, DCTN1, DCTN6, DDAH1, DDB1, DDB2, DDX17, DDX18, DDX21, DDX24, DDX3Y, DDX49, DDX5, DDX50, DDX51, DDX52, DDX54, DDX56, DDX60, DDX60L, DENND5B, DENND6A, DENND6B, DERL1, DERL2, DGCR8, DGKD, DGKE, DHX30, DHX32, DHX57, DIAPH1, DIAPH2, DIAPH3, DICER1, DIP2A, DIP2B, DIP2C, DIS3L2, DISC1, DKC1, DKK1, DLG1, DLST, DMAP1, DMXL2, DNA2, DNAAF9, DNAH1, DNAH5, DNAJC10, DNAJC12, DNAJC3, DNAJC7, DNMT3A, DOCK1, DOCK10, DOCK4, DOCK5, DOCK7, DOP1A, DPH1, DPY19L3, DPY30, DPYD, DPYSL3, DPYSL5, DRAM1, DRP2, DSG2, DST, DTL, DUSP22, DVL2, DVL3, DYNC1H1, DYNC1LI1, DYNLRB1, DZANK1, E2F1, E2F5, E2F6, E2F7, E4F1, EARS2, ECPAS, ECT2, EDC4, EDEM2, EEA1, EED, EEPD1, EFCAB14, EFCAB6, EFEMP1, EFL1, EFNB2, EFTUD2, EIF2AK4, EIF2B2, EIF2B4, EIF2S1, EIF3A, EIF3D, EIF3L, EIF4G2, EIF4G3, ELAC2, ELF2, ELK3, ELMO3, ELOVL4, ELOVL5, ELP1, ELP2, EMC1, EML1, EML4, EML5, ENOX2, ENPP1, EOGT, EP300, EPAS1, EPB41L2, EPB41L5, EPCAM, EPHA5, EPHB6, EPHX2, EPS15, EPS8L2, ERBB2, ERBIN, ERCC3, ERH, ERI1, ERLIN1, ESD, ESF1, ESS2, ETNK1, ETV5, EVI5, EXO1, EXOC2, EXOC6B, EXOG, EXOSC1, EXOSC2, EXOSC5, EXOSC9, EXT1, EXT2, EXTL2, EZR, FA2H, FADS1, FAF2, FAH, FAM13A, FAM13B, FAM149B1, FAM169A, FAM177A1, FAM193A, FAM91A1, FANCI, FANCL, FANCM, FARP2, FARSB, FAT1, FBN1, FBN2, FBRS, FBXW11, FCHSD1, FCSK, FDFT1, FECH, FES, FEZ2, FGG, FGL1, FH, FHIP1B, FIG4, FKBP14, FKBP15, FKBP5, FLCN, FMNL1, FNDC3A, FNDC3B, FOXO3, FRMD4A, FRS2, FRYL, FSTL4, FUS, FUZ, FXR2, FXYD5, FYB1, G3BP1, GAB1, GABBR1, GADD45A, GADD45GIP1, GAK, GALNT1, GALNT14, GALNT18, GALNT7, GARNL3, GARS1, GATB, GBA2, GCH1, GCLM, GCN1, GCOM1, GDAP2, GFPT1, GFUS, GGA3, GGCX, GGNBP2, GGT5, GIGYF2, GIN1, GINS4, GIT2, GK, GKAP1, GLB1L2, GLDC, GLRX3, GLUD1, GLYR1, GMIP, GNAI3, GNAL, GNE, GNL2, GNL3L, GNPTAB, GOLGA2, GOLGA4, GOLGA5, GPAA1, GPBP1, GPCPD1, GPHN, GPN1, GPN3, GPR107, GRAMD2B, GRHPR, GRIPAP1, GSDME, GSE1, GSTZ1, GTF2H3, GTF3C1, GTPBP1, GTSE1, HABP2, HACL1, HADHB, HARS1, HAUS6, HBP1, HDAC4, HDAC8, HDX, HEATR1, HEATR5A, HEATR6, HECTD1, HEG1, HELLS, HELZ, HERC2, HERC4, HGSNAT, HHIP, HIBADH, HIF1AN, HIPK2, HIRA, HK1, HMGCR, HMGN1, HMGN2, HMOX2, HNF1A, HNF1B, HNRNPA1, HNRNPLL, HNRNPU, HPCAL1, HPGD, HPRT1, HPS4, HSD17B8, HSDL1, HSPA12A, HSPD1, HSPG2, HTATSF1, HTT, HUWE1, HYOU1, IARS1, IBTK, ID1, IDE, IDH3A, IFI44, IFNAR1, IFNAR2, IFT74, IFT80, IFT81, IFT88, IGF1R, IGF2R, IKBKB, IL1RAP, IL22RA1, IL6ST, ILK, IMP4, INO80, INPP1, INPP5B, INPPL1, INSIG1, INSR, INTS1, INTS10, INTS12, INTS4, INTS7, INTS8, INVS, IPMK, IPO11, IPO13, IPO5, IPO7, IPO8, IPO9, IQCE, IQCH, IQGAP2, IREB2, IRF9, ITFG1, ITGA10, ITGA2, ITGA3, ITGB1, ITGB4, ITGB5, ITPKB, ITPR1, ITPR2, ITPRID2, ITSN1, JAG1, JAK1, JARID2, JHY, KANSL2, KAT14, KAT2B, KATNAL2, KCNAB3, KCNK5, KCNMA1, KCNT2, KCTD10, KCTD15, KCTD3, KDM3A, KDSR, KHDC4, KHNYN, KHSRP, KIAA0319, KIAA0319L, KIAA1191, KIAA1549, KIAA1549L, KIF11, KIF13A, KIF14, KIF15, KIF1B, KIF1C, KIF20A, KIF24, KIF2C, KIF3A, KIF4A, KIFAP3, KIRREL3, KLC2, KLC4, KLF10, KLHDC4, KLHL2, KMT2A, KMT2B, KMT2C, KMT2D, KNL1, KNTC1, KPNA5, KPNB1, KRAS, KRR1, KRTCAP2, KYNU, L3HYPDH, LAMA3, LAMA5, LAMB1, LAMB4, LAMC1, LARGE1, LARGE2, LARP1B, LARP4, LARS1, LBR, LCN2, LDLR, LEPR, LGR4, LIN7C, LMAN2, LMBR1, LMLN, LPCAT1, LRP11, LRP4, LRP6, LRRC45, LRRFIP2, LRRIQ3, LRRK1, LRRK2, LSG1, LSM12, LSM8, LSR, LSS, LTBP1, LTBP2, LTBP4, LTBR, LYN, LYPLAL1, LYRM9, LYST, MACF1, MACROH2A1, MAF1, MAGI1, MAGI3, MAGT1, MAK16, MALL, MAMDC4, MAN2A1, MAN2A2, MAN2B1, MAN2B2, MAN2C1, MANBA, MAP2K4, MAP2K5, MAP2K6, MAP2K7, MAP3K12, MAP3K2, MAP3K3, MAP3K5, MAP3K6, MAP4K3, MAP4K4, MAP4K5, MAP7, MAP7D3, MAPK1, MAPK12, MAPK14, MAPK6, MAPK8, MAPK9, MAPRE1, MAPT, MARCHF6, MARF1, MAST4, MATCAP1, MATN2, MATN3, MBD1, MBOAT2, MBTPS1, MBTPS2, MCCC2, MCM3, MCM3AP, MCM6, MCMBP, MCMDC2, MCTS1, MCU, MED12, MED12L, MED13, MED13L, MED14, MED21, MED24, MEF2D, MEGF9, MEIOB, MEPCE, MESD, MEST, MET, METAP1, METAP1D, METTL25B, MFAP1, MFN1, MFN2, MFSD1, MFSD11, MIA3, MIB1, MIB2, MICAL2, MICALL1, MID1, MID2, MIER3, MIF4GD, MINDY3, MINPP1, MIOS, MIPEP, MIPOL1, MITD1, MKKS, MLH3, MLLT3, MLLT6, MLST8, MLXIP, MLXIPL, MMD, MMGT1, MMS22L, MOB3A, MON2, MORC4, MPHOSPH6, MPP1, MPRIP, MPV17, MPV17L2, MPZL1, MROH2A, MRPL22, MRPL3, MRPL33, MRPS30, MRPS31, MRPS33, MRPS5, MSH2, MSH3, MSN, MSRB2, MTA1, MTERF4, MTHFD1L, MTMR2, MTMR8, MTNAP1, MTOR, MTPN, MTR, MTREX, MTRF1, MTSS2, MTUS1, MTX2, MYBL2, MYCBP2, MYEF2, MYH10, MYH9, MYO10, MYO18A, MYO19, MYO1E, MYO5A, MYO6, MYO9B, MYOF, MYOM3, MYPN, NAA10, NAA20, NAA60, NAB1, NADK, NADK2, NAGLU, NAGPA, NALCN, NAP1L4, NAPA, NAPG, NASP, NAT10, NATD1, NAV3, NBAS, NBEAL1, NBEAL2, NCAPD2, NCBP1, NCKAP1, NCMAP, NCOA2, NCOA7, NCOR1, NCOR2, NCSTN, NDC1, NDFIP2, NDUFB5, NDUFB6, NDUFS3, NDUFV1, NDUFV2, NECTIN2, NEDD1, NEDD4, NEK10, NEK7, NEK8, NEMP1, NEMP2, NET1, NETO2, NEU1, NEURL4, NF1, NFATC1, NFE2L3, NFKBIE, NFXL1, NFYC, NGDN, NGEF, NIBAN2, NIN, NIPAL4, NIPBL, NIPSNAP2, NISCH, NKD2, NKRF, NMD3, NNT, NOAZFP, NOC2L, NOL10, NOL8, NOP2, NOP9, NOTCH1, NOTCH2, NOTCH3, NPEPPS, NPHP1, NPHP4, NPM1, NPR3, NPRL3, NPTN, NR1H2, NRBF2, NRCAM, NRDC, NRGN, NRP1, NRP2, NSD2, NSUN2, NT5DC1, NTRK3, NUAK2, NUCLEOLIN, NUDC, NUDT13, NUMA1, NUP107, NUP133, NUP155, NUP160, NUP205, NUP210, NUP214, OARD1, OBSCN, OBSL1, OCRL, ODR4, OGFOD1, OLA1, ORAI2, ORC1, ORC2, ORC4, ORC5, OSMR, OTUD4, P2RX4, P3H4, P4HA3, PA2G4, PAAF1, PACSIN3, PADI2, PAK3, PALB2, PALD1, PALLD, PAM, PAN2, PANK1, PANK2, PAPOLA, PAPOLG, PAPPA, PARD3B, PARP6, PAX8, PAXBP1, PAXIP1, PBX4, PBXIP1, PC, PCCB, PCM1, PCMT1, PCNT, PCNX1, PCNX2, PCNX3, PCOLCE2, PDCD2L, PDCD6IP, PDE10A, PDE12, PDE1C, PDE4D, PDE7B, PDE8A, PDE9A, PDGFD, PDHX, PDIA6, PDK3, PDK4, PDLIM5, PDPK1, PDS5A, PDSS2, PELI2, PEMT, PEX1, PFDN5, PFKFB3, PFKP, PGM1, PHAF1, PHB2, PHEX, PHF7, PHF8, PHIP, PHKA1, PHKA2, PHLDB1, PHLDB2, PHYH, PI4KA, PIBF1, PIEZO1, PIGF, PIGN, PIGS, PIK3R3, PIKFYVE, PILRB, PIMREG, PIP5K1C, PITPNB, PKD2, PKP2, PKP3, PLA2G4A, PLCB3, PLCG2, PLEKHA1, PLEKHA5, PLEKHA7, PLEKHG3, PLEKHH2, PLK2, PLS3, PLSCR4, PLXNA1, PLXNA2, PLXNB1, PLXND1, PNO1, PNPLA8, POLA1, POLA2, POLE2, POLR1C, POLR2A, POLR2C, POLR2G, POLR2I, POLR2K, POLR3A, POLR3E, POM121C, POMK, POMP, POMT1, PON3, POP1, PPAN-P2RY11, PPAT, PPCDC, PPFIA3, PPFIBP1, PPID, PPIL4, PPIP5K2, PPM1M, PPP1R10, PPP1R12C, PPP1R3B, PPP2CA, PPP2CB, PPP2R2A, PPP2R2D, PPP2R3A, PPP2R3B, PPP2R5A, PPP2R5E, PPP3CC, PPP5C, PPP6R1, PPP6R3, PRDX3, PREP, PRICKLE3, PRIM1, PRIM2, PRKACA, PRKACB, PRKAR1A, PRKCA, PRKCD, PRKCE, PRKCI, PRKCSH, PRKD1, PRKD3, PRMT3, PRPF19, PRPF4, PRPF40A, PRPF40B, PRPSAP2, PRR13, PRR19, PRRC2C, PSD4, PSIP1, PSMA1, PSMA3, PSMA5, PSMA7, PSMB10, PSMC1, PSMC3, PSMD6, PSMG2, PSPC1, PTDSS1, PTEN, PTGR1, PTK2, PTK2B, PTPN13, PTPN14, PTPN2, PTPN23, PTPRE, PTPRF, PTS, PUM1, PUM2, PUM3, PUS7, PVR, PYROXD1, QPCT, QRICH2, QSER1, QTGAL, QTRT1, R3HDM2, RAB14, RAB22A, RAB36, RAB6A, RABGAP1, RABGGTA, RAD18, RAD51C, RAET1E, RAF1, RALGDS, RANBP17, RANBP3, RANBP9, RAPGEF1, RARS2, RASA1, RASA2, RASEF, RASGRP1, RASSF1, RASSF6, RASSF7, RBBP5, RBBP6, RBBP8, RBFA, RBFOX2, RBKS, RBM25, RBM48, RBM5, RBM6, RBMS1, RBMX, RCBTB2, RCL1, RCOR1, RDH10, RDX, REEP5, REL, RELCH, RETREG3, REV3L, RFC4, RFC5, RFT1, RFX2, RGS20, RHBDF2, RHOBTB2, RHOT2, RHPN1, RIC1, RIF1, RNF10, RNF121, RNF145, RNF20, RNF40, RNPC3, ROCK1, ROCK2, RPAP1, RPAP3, RPH3AL, RPL36A-HNRNPH2, RPN2, RPS14, RPS24, RPS6KB1, RRAGB, RRM2B, RTCB, RTN4, RTTN, RUNDC1, RUSC2, RXYLT1, RYK, SACM1L, SAMD4A, SART3, SASH1, SAXO4, SBF1, SBF2, SBNO1, SCAF8, SCAPER, SCARA5, SCARB2, SCLY, SCML2, SCN9A, SCO1, SCRIB, SCYL1, SCYL2, SDK1, SEC14L1, SEC23IP, SEC24A, SEC24D, SEC31A, SEL1L3, SELENOI, SELENOM, SEMA3A, SEMA3C, SEMA3E, SEMA4B, SEMA4D, SEMA4G, SENP3, SEPTIN11, SEPTIN5, SEPTIN7, SERAC1, SERINC1, SERINC2, SERPINE1, SESN1, SESTD1, SETDB1, SETDB2, SETX, SF3A1, SF3B3, SFMBT2, SFXN1, SFXN2, SGCE, SGMS1, SGPL1, SH3GLB1, SH3GLB2, SH3TC1, SHOC2, SHPRH, SHTN1, SIPA1L2, SKIC3, SKP2, SLC11A2, SLC12A2, SLC12A4, SLC12A6, SLC16A6, SLC17A1, SLC18B1, SLC19A1, SLC19A3, SLC22A17, SLC25A12, SLC25A13, SLC25A14, SLC25A17, SLC25A24, SLC25A39, SLC26A11, SLC27A2, SLC2A13, SLC2A8, SLC30A5, SLC30A6, SLC35A3, SLC35B4, SLC35E3, SLC35F3, SLC35F5, SLC36A4, SLC37A1, SLC38A1, SLC39A8, SLC40A1, SLC41A2, SLC44A1, SLC44A2, SLC47A1, SLC4A3, SLC4A4, SLC4A7, SLC66A1, SLC66A3, SLC6A6, SLC8B1, SLC9A5, SLC9A6, SLC9A8, SLIT3, SLX4, SMAD6, SMARCA2, SMARCC2, SMARCE1, SMC2, SMC6, SMCHD1, SMG1, SMG5, SMG6, SMG9, SMTN, SMU1, SMURF1, SMYD2, SMYD3, SNAP29, SNAPC4, SND1, SNRK, SNRNP200, SNRNP48, SNRPE, SNRPG, SNX14, SNX16, SNX2, SNX25, SNX29, SNX4, SNX5, SNX7, SORBS3, SPAG16, SPAG9, SPATA17, SPC24, SPCS2, SPCS3, SPECC1, SPG7, SPICE1, SPIDR, SPIRE2, SPPL3, SPRED1, SPTAN1, SPTBN1, SPTLC1, SQLE, SRBD1, SRD5A1, SREBF2, SRGAP1, SRGAP3, SRPK1, SRSF5, SSH1, SSR3, ST3GAL1, ST6GAL2, ST7, ST7L, ST8SIA4, STAC3, STAG1, STARD3NL, STARD7, STARD9, STAT3, STK10, STK17A, STK3, STK32B, STK36, STK38L, STRA6, STRAP, STRIP2, STT3B, STX10, STX17, STX1A, STX6, STXBP3, STXBP5, STYX, SUCLA2, SULF2, SUSD2, SUZ12, SVEP1, SVIL, SYF2, SYNE1, SYNE2, SYNGR1, SZT2, TAF1, TAF10, TAF1A, TAF1B, TAF2, TAF6L, TAMM41, TANC1, TAPT1, TARS1, TARS2, TASP1, TBC1D1, TBC1D12, TBC1D14, TBC1D15, TBC1D20, TBC1D23, TBC1D32, TBC1D4, TBC1D8, TBCD, TBL3, TBX20, TC2N, TCAIM, TCEA1, TCEAL3, TCERG1, TCF20, TCIRG1, TCN2, TCOF1, TCP1, TEDC2, TELO2, TET1, TFEB, TGFBI, TGFBR3, TGS1, THADA, THAP4, THBS1, THBS3, THEM4, THOC2, THOC6, THSD4, THSD7A, TICRR, TIFA, TIMM22, TIMP1, TINF2, TJP2, TKFC, TLK1, TLN1, TLN2, TM2D1, TM4SF1, TM7SF3, TM9SF2, TM9SF3, TM9SF4, TMBIM4, TMCO6, TMED5, TMEM127, TMEM131, TMEM14A, TMEM165, TMEM181, TMEM183A, TMEM214, TMEM218, TMEM230, TMEM231, TMEM245, TMEM33, TMEM38B, TMEM41B, TMEM63B, TMEM86B, TMEM87A, TMEM87B, TMEM94, TMPO, TMTC3, TNFAIP3, TNFRSF10A, TNIK, TNKS2, TNPO1, TNPO2, TNPO3, TNRC6A, TNRC6B, TNS3, TNS4, TOM1L2, TOP2A, TOP2B, TOP3B, TOP6BL, TOPBP1, TOX2, TP63, TPCN1, TPCN2, TPM3, TPP2, TRA2A, TRA2B, TRABD2A, TRAF3, TRAIP, TRAM1, TRAPPC11, TRAPPC12, TRAPPC2, TRAPPC8, TRIB1, TRIM2, TRIM24, TRIM31, TRIM45, TRIM66, TRIO, TRIP11, TRIP12, TRIT1, TRPA1, TRPM4, TRPM7, TSC1, TSC2, TSNARE1, TSPAN14, TSPAN4, TSTD2, TTC17, TTC23, TTC28, TTC3, TTC39B, TTC6, TTC7B, TTF2, TTK, TTLL1, TUBG2, TUBGCP3, TULP4, TUSC3, TXN, TXNDC11, TXNDC15, TXNDC16, TXNDC17, TXNRD1, TYK2, TYMS, TYW1B, U2AF2, UAP1, UBA3, UBA6, UBAC2, UBAP2L, UBE2E3, UBE2M, UBE2O, UBE2Q2, UBE4B, UBL5, UBLCP1, UBN1, UBR1, UBR2, UBR3, UBR4, UBR5, UBXN4, UBXN6, UBXN7, UFD1, UGGT1, UGGT2, UHRF2, ULK2, UMPS, UNC13B, UNC13D, UNC5D, UPF2, UQCRC2, UQCRQ, URB1, URI1, USO1, USP10, USP12, USP14, USP15, USP24, USP25, USP28, USP3, USP32, USP34, USP37, USP38, USP45, USP46, USP9X, UTP18, UTP20, UTP4, UTP6, UTRN, VAC14, VAMP7, VASH1, VASH2, VBP1, VCAN, VEZT, VMP1, VPS11, VPS13A, VPS13B, VPS13D, VPS16, VPS25, VPS26A, VPS33A, VPS35L, VPS37A, VPS39, VPS41, VPS52, VPS54, VPS8, VPS9D1, VRK2, VRK3, VWA8, VWDE, WAPL, WASF1, WASHC4, WASHC5, WASL, WDFY1, WDFY2, WDHD1, WDR1, WDR11, WDR26, WDR33, WDR35, WDR36, WDR41, WDR43, WDR5, WDR7, WDR70, WDR75, WDR81, WDR90, WDTC1, WHRN, WIPF2, WIZ, WLS, WNK1, WNK4, WRN, WSB1, WT1, WTIP, WWP1, WWTR1, XAB2, XPNPEP1, XPNPEP3, XPO1, XPO4, XPO5, XPO6, XPO7, XPR1, XRCC5, XRN2, YARS2, YEATS2, YEATS4, YTHDF3, YWHAG, ZBTB35, ZC3H11A, ZC3H15, ZC3H8, ZCCHC14, ZCCHC4, ZCCHC7, ZCCHC8, ZDHHC1, ZDHHC13, ZDHHC17, ZDHHC2, ZDHHC20, ZDHHC5, ZDHHC6, ZDHHC9, ZFAND6, ZFC3H1, ZFP91, ZFR, ZFYVE16, ZFYVE26, ZKSCAN1, ZMPSTE24, ZMYM4, ZMYND8, ZNF106, ZNF197, ZNF211, ZNF229, ZNF230, ZNF234, ZNF250, ZNF280D, ZNF318, ZNF322, ZNF34, ZNF341, ZNF350, ZNF365, ZNF37A, ZNF384, ZNF385A, ZNF460, ZNF638, ZNF780A, ZNFX1, ZPR1, ZRANB2, ZSWIM4, ZSWIM5, ZSWIM8, ZYX, ZZEF1

Column: 44319_2025_511_MOESM3_ESM.xlsx-NT_DIR-Gene; 44319_2025_511_MOESM3_ESM.xlsx-NT_DIR-GeneID
Genes (34): APEH, ARAP1, BHLHE40, BLTP3A, BTN3A1, CCNL1, CENPT, CEP95, COQ8B, DDX51, DGKE, DHX57, DVL2, EXOG, HEATR6, ITPRID2, KLF10, MAP3K3, MITD1, MTR, OBSL1, PKP3, PSMB10, R3HDM2, RASSF6, RHOT2, RHPN1, SEMA4G, STK38L, SYF2, THOC6, THSD7A, TRIB1, WDR81

Column: 44319_2025_511_MOESM3_ESM.xlsx-siRNPC3_DIR-Gene
Genes (181): ABCB10, ACTR10, ACVR2B, AHCTF1, AIRIM, AKTIP, ALG12, ALG3, ALG8, ANAPC2, ANKRD52, AP1G2, AP4E1, APPBP2, ATG16L1, ATOSB, BRAF, C17orf75, CCDC134, CCDC28A, CCDC43, CCDC93, CCNK, CCNT2, CDC27, CDC45, CDIN1, CEP164, CEP170B, CEP290, CEP44, CGRRF1, CHD1, CHD1L, CHD6, CIP2A, CLCN7, CRAMP1, CUL4A, CUL7, DCAF7, DMXL2, DNAAF9, DVL2, E2F6, EDC4, EED, ELMO3, ELP2, EXOSC5, EXOSC9, FBRS, FIG4, FMNL1, FNDC3A, FRYL, GABBR1, GALNT14, GARNL3, GRIPAP1, GSTZ1, GTPBP1, HACL1, HARS1, HIF1AN, HNRNPLL, HTT, IFT88, INPP5B, INTS7, IPO11, IRF9, ITGA2, KANSL2, KIF20A, KMT2B, L3HYPDH, LSG1, MAP3K12, MAP3K2, MAPK12, MAPK8, MCM3, MIER3, MLXIP, MORC4, MPHOSPH6, MTX2, MYEF2, MYO10, MYO6, NAGLU, NEK7, NOL8, NTRK3, NUP160, ODR4, PCNX1, PDGFD, PFDN5, PHKA1, PHLDB1, PPP2R2D, PRKCD, PRPF40B, PTEN, PUM2, R3HDM2, RABGAP1, RALGDS, RARS2, RASA1, RASEF, RASSF1, RBFA, RBM5, RCL1, RELCH, RHBDF2, RNF121, RNF20, RNPC3, RUSC2, SART3, SEMA3C, SFXN2, SLC12A4, SLC25A13, SLC30A5, SLC35B4, SLC35E3, SLC44A2, SLC47A1, SNX2, SPC24, SRPK1, STARD9, STK36, SZT2, TAF2, TARS2, TBC1D8, TCOF1, THOC2, THSD4, TMCO6, TMEM181, TMEM231, TMEM41B, TMEM87B, TMPO, TNS4, TRAPPC2, TRIT1, UBA3, UBL5, UBXN4, ULK2, USP10, USP15, VASH1, VASH2, VPS13B, VPS16, VPS35L, VRK3, WDFY1, WDR11, WLS, WNK4, WRN, XPO5, XPO7, ZC3H8, ZCCHC8, ZDHHC1, ZDHHC17, ZFC3H1, ZMYM4, ZPR1, ZSWIM8

Column: 44319_2025_511_MOESM3_ESM.xlsx-siRNPC3_DIR-GeneID
Genes (182): ABCB10, ACTR10, ACVR2B, AHCTF1, AIRIM, AKTIP, ALG12, ALG3, ALG8, ANAPC2, ANKRD52, AP1G2, AP4E1, APPBP2, ATG16L1, ATOSB, BRAF, C17orf75, CCDC134, CCDC28A, CCDC43, CCDC93, CCNK, CCNT2, CDC27, CDC45, CDIN1, CEP164, CEP170B, CEP290, CEP44, CGRRF1, CHD1, CHD1L, CHD6, CIP2A, CLCN7, CRAMP1, CUL4A, CUL7, DCAF7, DMXL2, DNAAF9, DVL2, E2F6, EDC4, EED, ELMO3, ELP2, EXOSC5, EXOSC9, FBRS, FIG4, FMNL1, FNDC3A, FRYL, GABBR1, GALNT14, GARNL3, GRIPAP1, GSTZ1, GTPBP1, HACL1, HARS1, HIF1AN, HNRNPLL, HTT, IFT88, INPP5B, INTS7, IPO11, IRF9, ITGA2, KANSL2, KIF20A, KMT2B, L3HYPDH, LSG1, MAP3K12, MAP3K2, MAPK12, MAPK8, MARCHF6, MCM3, MIER3, MLXIP, MORC4, MPHOSPH6, MTX2, MYEF2, MYO10, MYO6, NAGLU, NEK7, NOL8, NTRK3, NUP160, ODR4, PCNX1, PDGFD, PFDN5, PHKA1, PHLDB1, PPP2R2D, PRKCD, PRPF40B, PTEN, PUM2, R3HDM2, RABGAP1, RALGDS, RARS2, RASA1, RASEF, RASSF1, RBFA, RBM5, RCL1, RELCH, RHBDF2, RNF121, RNF20, RNPC3, RUSC2, SART3, SEMA3C, SFXN2, SLC12A4, SLC25A13, SLC30A5, SLC35B4, SLC35E3, SLC44A2, SLC47A1, SNX2, SPC24, SRPK1, STARD9, STK36, SZT2, TAF2, TARS2, TBC1D8, TCOF1, THOC2, THSD4, TMCO6, TMEM181, TMEM231, TMEM41B, TMEM87B, TMPO, TNS4, TRAPPC2, TRIT1, UBA3, UBL5, UBXN4, ULK2, USP10, USP15, VASH1, VASH2, VPS13B, VPS16, VPS35L, VRK3, WDFY1, WDR11, WLS, WNK4, WRN, XPO5, XPO7, ZC3H8, ZCCHC8, ZDHHC1, ZDHHC17, ZFC3H1, ZMYM4, ZPR1, ZSWIM8
